Paper: PMC6861239 (part 1 of 3)
Gene lists read by software from the paper's tables and supplementary files (Rummagene). Names were converted to human gene symbols, whatever the organism studied; row order is not kept.

Column: 41467_2019_13208_MOESM12_ESM.xlsx-Figure_6a-Unnamed_1; 41467_2019_13208_MOESM12_ESM.xlsx-Figure_6b-Unnamed_1; 41467_2019_13208_MOESM9_ESM.xlsx-Adipose-TARGET
Caption: available within the article and its Supplementary Information files. The source data underlying Figs. **6**  Source Data
Genes (23): ABL1, AR, BTK, EGFR, ESR1, HDAC3, HDAC6, IKBKB, JAK1, NR3C1, PARP1, PGR, PPARA, PPARG, RARA, RARG, RXRA, RXRB, RXRG, THRA, THRB, VDR, XIAP

Column: 41467_2019_13208_MOESM12_ESM.xlsx-Supp_Fig_5a-Unnamed_1; 41467_2019_13208_MOESM12_ESM.xlsx-Supp_Fig_5b-Unnamed_1; 41467_2019_13208_MOESM9_ESM.xlsx-Liver-TARGET
Caption: available within the article and its Supplementary Information files. The source data underlying Figs. **6**  Source Data
Genes (17): AR, ESR1, FGFR3, MTOR, NR1I2, NR3C1, NR3C2, PPARA, PPARD, PPARG, RARA, RARG, RXRA, RXRB, RXRG, THRA, THRB

Column: 41467_2019_13208_MOESM12_ESM.xlsx-Supp_Fig_6a-Unnamed_1; 41467_2019_13208_MOESM12_ESM.xlsx-Supp_Fig_6b-Unnamed_1; 41467_2019_13208_MOESM9_ESM.xlsx-Muscle-TARGET
Caption: available within the article and its Supplementary Information files. The source data underlying Figs. **6**  Source Data
Genes (25): ABL1, ADRB2, AR, EGFR, ERBB2, ESR1, ESR2, HDAC1, HDAC2, HDAC3, HDAC4, IKBKB, JAK1, JAK2, MET, MTOR, NR3C1, PPARA, PPARG, RARA, RARG, RXRA, RXRB, RXRG, THRA

Column: 41467_2019_13208_MOESM6_ESM.xlsx-METSYN_GENES-SYMBOL
Caption: least one significant pathway (Supplementary Data 2). In total, we were able to identify 6**3**  Supplementary Data 3
Genes (627): A2M, ABCA1, ABCB4, ABCC8, ABCG1, ABCG2, ABCG5, ABCG8, ABHD5, ACAA1, ACACB, ACE, ACE2, ACHE, ACOX1, ACOX2, ACSBG1, ACSL1, ACSL3, ACSL4, ACSL5, ACSM1, ACSM2A, ACSM3, ACSS2, ADCY5, ADH1A, ADH1B, ADH1C, ADH4, ADH5, ADH6, ADH7, ADIPOQ, ADIPOR1, ADIPOR2, ADRA1B, ADRA2A, ADRA2C, AGPAT2, AGRP, AGT, AGTR1, AHR, AKR1C2, AKT1, AKT2, AKT3, ALB, ALDH1A3, ALDH1B1, ALDH2, AMN, ANGPTL3, ANGPTL4, ANGPTL8, ANPEP, APOA1, APOA2, APOA4, APOA5, APOB, APOC1, APOC2, APOC3, APOC4, APOD, APOE, APOF, APOH, APOL1, APOM, AQP7, ARL3, ARNT, ATP6AP2, AXIN1, BAD, BAG6, BCHE, BLK, BMAL1, BMP2, BMP4, BMP8A, BSCL2, C1QTNF3, CACNA1A, CACNA1C, CACNA1D, CACNA1E, CACNA2D2, CAMKK2, CAPN10, CARM1, CARTPT, CAV1, CAV3, CBR1, CCL5, CCND1, CCND2, CCND3, CD36, CDK4, CDK8, CDKN1A, CDX2, CEACAM1, CEBPA, CEBPB, CEBPD, CEL, CELF1, CETP, CFD, CGA, CH25H, CHD7, CHUK, CIDEA, CLN8, CLOCK, CLU, CMA1, CNTFR, CPB1, CPB2, CPE, CPN1, CPT1A, CPT1B, CPT1C, CPT2, CREB1, CREBBP, CRHBP, CRP, CRTC2, CRY1, CRY2, CSNK1E, CTDNEP1, CTNNB1, CTSD, CTSG, CTSZ, CYP11A1, CYP11B1, CYP11B2, CYP17A1, CYP19A1, CYP1A1, CYP1A2, CYP1B1, CYP21A2, CYP26A1, CYP26C1, CYP27A1, CYP2A6, CYP2C19, CYP2C8, CYP2C9, CYP2D6, CYP2E1, CYP3A4, CYP3A5, CYP46A1, CYP4A11, CYP4V2, CYP51A1, CYP7A1, CYP8B1, DBI, DDIT3, DGAT1, DGAT2, DHCR7, DLK1, DPP4, DVL1, DVL2, DVL3, E2F1, E2F4, EBF1, EBP, EEF1A2, EGR2, EHD1, EHHADH, ENPEP, EP300, EPAS1, EPHX1, EPHX2, ESR1, EXOC2, EXOC6, F2, FABP1, FABP2, FABP3, FABP4, FABP5, FABP6, FADS2, FAS, FBXW2, FDFT1, FFAR1, FFAR2, FFAR3, FFAR4, FGA, FGB, FGFR4, FGG, FITM2, FOSL1, FOXA2, FOXC2, FOXO1, FRAT1, FRZB, FURIN, FZD1, FZD2, FZD5, FZD8, FZD9, G6PC1, G6PC2, GADD45A, GATA2, GATA3, GATA4, GCG, GCGR, GCK, GCKR, GDF10, GH1, GHRL, GIP, GIPR, GK, GLI2, GLP1R, GLUD1, GNAT3, GNB3, GPAM, GPER1, GPIHBP1, GPLD1, GPR119, GRP, GSK3B, GSTA1, GSTK1, GSTM1, GSTM2, GSTM3, GSTM4, GSTM5, GSTO1, GSTP1, GSTT1, GTF3A, GZMH, HAS2, HCAR2, HDAC3, HECTD4, HFE, HIF1A, HK1, HK2, HKDC1, HMGA1, HMGCR, HMGCS2, HNF1A, HNF1B, HNF4A, HPGDS, HSD11B1, HSD17B13, HSPG2, HTR2C, IFNG, IGF1, IGF2, IKBKB, IKBKG, IL18, IL1B, IL4, IL6, IL6ST, ILK, INHBB, INHBC, INHBE, INPP5K, INS, INS-IGF2, INSIG1, INSR, IRS1, IRS2, IRS4, ISL1, ITGAV, ITGB3, ITPR2, ITPR3, JAK2, JUN, KCNB1, KCNJ11, KCTD11, KIF5A, KLF15, KLF5, KLF6, KREMEN1, LCAT, LDLR, LDLRAP1, LEP, LEPR, LIF, LIPC, LIPE, LIPF, LIPG, LIPI, LIPN, LMF1, LMNA, LPA, LPIN1, LPIN3, LPL, LRP1, LRP4, LRP5, LRP6, MAFA, MALL, MAPK1, MAPK10, MAPK3, MAPK8, MAPK9, MARCKS, MBNL1, MCU, MED1, MED11, MED16, MED17, MED22, MED28, MED30, MED7, MED9, MEF2A, MEF2C, MGLL, MIF, MIXL1, MLXIPL, MME, MMP1, MSMO1, MSR1, MTNR1B, MTOR, MTTP, MVK, MYC, MYO5A, NAMPT, NAT1, NAT2, NCOA1, NCOA3, NCOA6, NCOR1, NCOR2, NDN, NEUROD1, NFKB1, NFKBIA, NFKBIB, NGFR, NPC1, NPC1L1, NPY, NR0B2, NR1D1, NR1D2, NR1H2, NR1H3, NR1H4, NR1I2, NR1I3, NR2F2, NR3C1, NRIP1, NUCKS1, NUP93, OAS1, OLR1, ORMDL3, OSBPL8, OSM, P4HB, PARK7, PAX2, PAX6, PAX8, PCK1, PCK2, PCSK1, PCSK2, PCSK5, PCSK9, PDE3B, PDIA2, PDK2, PDK4, PDX1, PER2, PHKA2, PIK3CA, PIK3CB, PIK3CD, PIK3CG, PIK3R1, PIK3R2, PIK3R3, PIK3R5, PKD1, PKHD1, PKM, PLA2G10, PLA2G7, PLAU, PLIN1, PLIN2, PLIN5, PLTP, PNLIP, PNLIPRP1, PNLIPRP2, PNPLA2, PNPLA3, PNPLA4, PNPLA5, POMC, PPARA, PPARD, PPARG, PPARGC1A, PPP1CA, PPP1CB, PPP1CC, PPP2R5E, PPP3CB, PRKAA1, PRKAA2, PRKAB1, PRKAG1, PRKAG2, PRKAG3, PRKCA, PRKCB, PRKCD, PRKCE, PRKCQ, PRKCZ, PRKD1, PRKN, PRLR, PROX1, PSMD9, PTCH1, PTGIS, PTGS2, PTPN11, PTPN2, PYGO1, RAC1, RAP1A, RAPGEF4, RARA, RB1, RBL2, RELA, REN, RETN, RFX6, RHOA, RORA, RPS6, RXRA, RXRB, RXRG, RYK, SALL1, SAR1B, SCARB1, SCD, SCP2, SDC1, SEC11A, SELENOS, SELENOT, SERAC1, SERPINE1, SFRP4, SHH, SIRT1, SIRT4, SIX1, SIX2, SLC25A4, SLC25A5, SLC25A6, SLC27A1, SLC27A2, SLC27A4, SLC27A5, SLC27A6, SLC2A1, SLC2A2, SLC2A4, SLC30A7, SLC30A8, SLC8B1, SMAD3, SMO, SNAP25, SOAT1, SOAT2, SOCS1, SOCS2, SOCS3, SORBS1, SORT1, SOX17, SP1, SPCS1, SQLE, SREBF1, SREBF2, SSTR5, STARD3, STAT1, STAT2, STAT3, STAT5A, STAT6, STK11, STX1A, STXBP4, SULF1, SULF2, SULT1A1, SULT1A2, SULT1A3, SULT1A4, SULT2A1, SURF1, SYT7, TBL1XR1, TBX18, TCF21, TCF7L2, TFAP2A, TFAP2B, TFR2, TGFB1, TGFB2, TGFBR1, THADA, TNF, TNFRSF1A, TNFRSF1B, TRADD, TRAF2, TRH, TRIB3, TWIST1, UBC, UCP1, UGT1A1, UGT1A10, UGT1A3, UGT1A4, UGT1A5, UGT1A6, UGT1A7, UGT1A8, UGT1A9, USF1, VAMP2, VDR, VEGFA, WFS1, WNT1, WNT10A, WNT10B, WNT2, WNT2B, WNT3, WNT3A, WNT4, WNT5A, WNT6, WT1, XBP1, ZMPSTE24

Column: 41467_2019_Article_13208.nxml--Target
Caption: bosutinib, crizotinib, dequalinium, doconexent, erlotinib, ibrutinib, lapatinib, nintedanib, panobinostat, rucaparib, ruxolitinib, tamibarotene, tofacitinib (Table **1**)  List of the drugs identified as possible repurposing candidatesRARGRXRBXIAPRXRABTKPARP1JAK1RARANR1I2FGFR3ERBB2HDAC1HDAC2HDAC4ABL1METHDAC3JAK2
Genes (18): ABL1, BTK, ERBB2, FGFR3, HDAC1, HDAC2, HDAC3, HDAC4, JAK1, JAK2, MET, NR1I2, PARP1, RARA, RARG, RXRA, RXRB, XIAP

Column: 41467_2019_13208_MOESM4_ESM.xlsx-Selected_GWAS_Entries-REPORTED_GENE_S
Caption: of methodologies aiming at understanding the biology of phenotypes of interest starting from association results2**1**  Supplementary Data 1
Genes (936): ABCA1, ABCA8, ABCB11, ABCG5, ABCG8, ABHD17C, ABHD3, ABO, ACAD11, ACAN, ACE, ACOX1, ACSL1, ADAMTS10, ADAMTS17, ADAMTS3, ADAMTS7, ADAMTS8, ADAMTS9, ADAMTSL3, ADAP2, ADARB1, ADCY3, ADCY5, ADCY9, ADGRG6, ADH5, ADIPOQ, ADM, ADO, ADRA2A, ADRB1, AFF1, AGBL4, AGPAT1, AGPAT4, AGT, AKR1C4, AKT2, AKTIP, ALB, ALDH1A2, ALDH2, ALG1, ALG14, ALPK1, AMPD3, AMZ1, ANGPTL1, ANGPTL3, ANGPTL4, ANGPTL8, ANK1, ANKDD1B, ANKRD17, ANKRD55, ANKS1A, ANKS6, AP3S2, APOA1, APOA4, APOA5, APOB, APOC1, APOC3, APOE, ARAP1, ARG1, ARHGAP24, ARHGAP42, ARHGEF28, ARL15, ARL3, AS3MT, ASAP3, ASB3, ASB4, ASCL1, ATAD5, ATG7, ATP13A2, ATP2A1, ATP2B1, ATP8B2, ATXN2, ATXN2L, AUTS2, B3GALT4, B4GALNT3, BAZ1B, BCAR1, BCDIN3D, BCKDHB, BCL11A, BCL2, BCL2L11, BCL7B, BDNF, BLTP3A, BMAL1, BMP2, BMP6, BOD1, BPTF, BRAF, BRAP, BRCA2, BRINP3, BTBD7, BTNL2, BUD13, C2CD4A, C2CD4B, CABCOCO1, CABLES1, CACNA1D, CACNA2D2, CACNB2, CADM1, CADM2, CALCR, CALCRL, CAMK2B, CAMKK2, CAPN3, CASZ1, CBLN1, CCDC121, CCDC141, CCDC171, CCDC63, CCDC66, CCDC85A, CCDC91, CCDC92, CCK, CCND2, CCNE1, CCNJL, CCR6, CD163, CD300LG, CD36, CDC123, CDC42BPA, CDH13, CDH17, CDH7, CDH8, CDK17, CDK5RAP1, CDK6, CDKAL1, CDKN2B, CEBPA, CELA2A, CELF1, CELSR2, CENPW, CEP120, CEP295, CEP68, CERS4, CERS5, CETP, CFDP1, CHIC2, CILP2, CISD2, CITED2, CLIP1, CMIP, CMTM6, CNPY2, CNTN1, CNTN5, CNTN6, COBLL1, COL4A1, COL4A4, COL6A1, COL6A5, COPB1, CORO7, CPA5, CPEB4, CPNE4, CPS1, CPT1A, CRADD, CRB1, CREB1, CRK, CRP, CRTC1, CRY2, CSK, CSNK1G3, CTF1, CTRB2, CTSS, CUX2, CYP17A1, CYP21A2, CYP26A1, CYP7A1, DAGLB, DBH, DCC, DCST2, DDX42, DGKB, DIS3L2, DLEU7, DLG2, DLG4, DMRTA1, DMXL2, DNAH10, DNAH11, DNAH17, DNAJB4, DNM3, DNMT3A, DOCK1, DOCK7, DOT1L, DPEP1, DPYSL5, DSCAML1, DYM, EBF1, EBF2, EDC4, EEF1G, EFEMP1, EFNA5, EHBP1, EHMT2, ELAVL3, ELAVL4, ELOVL2, EML6, ENPEP, EPB41L1, EPB41L4B, EPHA6, ERBB4, ERGIC3, ETAA1, ETS2, ETV5, EVI5, EYA1, EYA2, EYS, EZH2, FADS1, FADS2, FAF1, FAIM2, FAM117B, FAM13A, FAM234A, FANCL, FBN2, FBXL17, FBXL19, FBXW11, FER, FERMT2, FES, FGD5, FGF5, FGFR4, FHIT, FIGN, FILIP1, FN1, FNBP4, FNDC1, FNDC3B, FOSL2, FOXA2, FOXO3, FPGT-TNNI3K, FRK, FRMD3, FRMD5, FRS2, FTO, FUBP1, FURIN, FUT2, G6PC2, GAB2, GALNT10, GALNT2, GATA6, GBE1, GCK, GCKR, GDF5, GGNBP2, GIP, GIPC2, GIPR, GLIS3, GLP1R, GLP2R, GMDS, GNA12, GNAS, GNAT2, GNL3, GNPDA2, GON4L, GORAB, GOSR2, GP2, GPAM, GPATCH2, GPC6, GPR146, GPR180, GPR20, GPR61, GPR85, GPRC5B, GPRC6A, GPSM1, GRAMD2B, GRB10, GRB14, GRID1, GRK5, GRP, GSDMC, GSK3B, GTF2B, GUCY1A1, H2AC12, HACE1, HAS1, HBS1L, HDAC11, HECTD4, HERC4, HFE, HGFAC, HHEX, HHIP, HIF1AN, HIF3A, HIP1, HIPK2, HIVEP1, HIVEP3, HLA-B, HLA-C, HLA-DQA1, HLA-DRA, HLA-DRB1, HLA-DRB5, HLX, HMG20A, HMGA1, HMGA2, HMGCR, HMGXB4, HNF1A, HNF1B, HNF4A, HNF4G, HOXA11, HOXA3, HOXB5, HOXB7, HOXC12, HOXC13, HOXC5, HPR, HRCT1, HS1BP3, HS6ST3, HSD17B12, HSPB7, IFNGR1, IGF1, IGF1R, IGF2BP1, IGF2BP2, IGF2BP3, IGFBP2, IGFBP3, IKZF1, IL38, IL6, IL6R, ILKAP, ILRUN, INAFM2, INS-IGF2, INSIG2, INSR, INTS7, IRF1, IRF2BP2, IRS1, ITGA9, ITGB6, ITGB8, ITIH1, ITIH3, ITIH4, JADE2, JAG1, JAZF1, JMJD1C, JPH2, JUND, KANK1, KAT5, KAT8, KCNH7, KCNJ11, KCNJ12, KCNJ2, KCNK16, KCNK17, KCNK3, KCNMA1, KCNQ1, KCNU1, KCTD15, KCTD19, KIF16B, KL, KLC1, KLF12, KLF13, KLF14, KLF9, KLHL31, KLHL32, KLHL42, KLHL8, KLKB1, KNG1, KNTC1, KPNA1, L3MBTL3, L3MBTL4, LACTB, LAMA1, LCAT, LCORL, LDLR, LDLRAP1, LEKR1, LEMD2, LEPR, LILRA3, LIN28B, LIN7C, LINGO2, LIPC, LIPG, LMOD1, LMX1B, LOXL1, LPA, LPL, LPP, LRFN2, LRP1, LRP1B, LRP4, LRPAP1, LRRC10B, LRRC36, LSP1, LTBP1, LY86, LYPLAL1, MAB21L4, MACF1, MACO1, MACROD1, MADD, MAEA, MAF, MAFB, MAGI2, MAP2K5, MAP3K1, MAP3K11, MAP3K12, MAP3K4, MAP4, MAPK4, MARCHF8, MATK, MAU2, MC4R, MCF2L, MCM6, MDM4, MECOM, MED13L, MED30, MEF2C, MEIS1, MET, MFAP2, MICA, MKLN1, MLC1, MLXIPL, MMS22L, MNX1, MOV10, MPHOSPH9, MPP3, MRAS, MRPL33, MRPS22, MS4A4E, MSC, MSL2, MSMO1, MSRA, MTAP, MTARC1, MTCH2, MTHFD2L, MTHFR, MTIF3, MTMR11, MTMR3, MTNR1B, MVK, MYEOV, MYL2, MYLIP, MYO1F, MYO5B, NADK, NAT2, NAV1, NCAM2, NCAN, NCAPH, NCOA1, NCOA6, NDUFS4, NEGR1, NEK4, NEMP2, NEUROG3, NF1, NFE2L3, NFKBIA, NID2, NKX2-6, NKX3-1, NLRC3, NLRP3, NMU, NOS3, NPAS3, NPC1L1, NPEPPS, NPNT, NPPC, NPR3, NR1H3, NRG4, NRXN1, NRXN2, NRXN3, NSD1, NT5C2, NT5DC2, NTNG1, NUCB2, NUCKS1, NUDT3, NYNRIN, OAS1, OIT3, OLFM4, OPA1, OR4C46, OR4S1, OR5B12, OSBPL7, OTUD4, PABPC4, PACSIN1, PAPPA2, PAQR9, PAX2, PAX5, PAX6, PBRM1, PCDH20, PCDH7, PCSK1, PCSK5, PCSK7, PCSK9, PDE10A, PDE1A, PDE3A, PDE3B, PDE5A, PDGFC, PDX1, PDXDC1, PEMT, PEPD, PFAS, PGPEP1, PGS1, PHACTR1, PHGDH, PHIP, PHLDB1, PIK3CG, PIK3R3, PINX1, PITPNM2, PKD1L3, PKD2L1, PKHD1, PLA2G6, PLA2G7, PLAG1, PLCB1, PLCD3, PLCE1, PLEC, PLEKHA1, PLEKHA7, PLEKHG1, PLEKHH1, PLG, PLTP, PLXND1, PNLIPRP2, PNPT1, POC5, POMC, POU5F1, PPARA, PPARG, PPL, PPM1A, PPP1R11, PPP1R3B, PPP2R3A, PPP2R5E, PPP4R3B, PRC1, PRDM16, PRDM6, PREX1, PRKAG1, PRKAG3, PRKD1, PRKD3, PRKG2, PRKN, PRMT7, PROCR, PROX1, PRRX1, PSD4, PSMD5, PSMD6, PSME4, PSRC1, PTBP2, PTCH1, PTPDC1, PTPN2, PTPRD, PXK, QPCTL, RAB3GAP1, RABEP1, RAF1, RAI1, RALYL, RARB, RASA2, RASGEF1A, RASGRP1, RASSF6, RBBP6, RBFOX1, RBM47, RBM5, RCN3, REEP3, RFLNA, RFT1, RFX7, RGL3, RGS12, RGS17, RIT2, RMC1, RMI2, RNF180, RNF207, RNF6, RORA, RPL27A, RPTOR, RREB1, RRP1B, RSPO3, RYBP, RYK, SALL1, SAMM50, SBK1, SBNO1, SCAND1, SCARB1, SCARB2, SDCCAG8, SDHAF4, SEC16B, SEMA3C, SEMA4D, SEMA6D, SENP2, SEPTIN9, SERAC1, SERPINA10, SERPINH1, SETBP1, SETD2, SF3B4, SFXN2, SH2B1, SH2B3, SIK3, SINHCAF, SIPA1, SKA1, SKAP1, SLBP, SLC12A9, SLC16A13, SLC22A2, SLC22A3, SLC22A4, SLC22A7, SLC25A37, SLC28A1, SLC2A2, SLC30A8, SLC35D2, SLC35D3, SLC35F1, SLC39A13, SLC39A8, SLC4A7, SLC8A1, SLX4IP, SMAD3, SMAD6, SMARCA4, SMG6, SMIM20, SMIM43, SNRPC, SNTB1, SNX10, SNX13, SNX31, SNX5, SNX9, SORT1, SOX11, SOX17, SOX6, SPAG17, SPATA31H1, SPATA33, SPRY2, SPTLC3, SPTY2D1, SRPK2, SRR, SSR1, SSX2IP, ST3GAL4, ST6GAL1, STAB1, STAG1, STARD3, STK39, STN1, STX1B, STXBP6, SUFU, SUZ12, SWAP70, SWI5, SYNPO2L, SYS1, SYT9, SYTL3, TAF4, TAGAP, TAL1, TASOR, TBX15, TBX2, TBX3, TCERG1L, TCF12, TCF19, TCF7L2, TFAP2B, TFAP2D, TGFB2, THADA, THNSL2, TIMD4, TLE1, TLE3, TLE4, TLR4, TM4SF5, TM6SF2, TMEM154, TMEM161B, TMEM176A, TMEM18, TMEM182, TMEM229B, TMEM38B, TNNI3K, TNRC6A, TNRC6B, TNS1, TNXB, TOM1, TOMM40, TOP1, TOP2A, TP53BP1, TP53INP1, TRAM2, TREM2, TRIB1, TRIM36, TRIM66, TRIP11, TRPS1, TSC22D2, TSEN15, TTC39B, TUFM, TYW1B, UBASH3B, UBE2E2, UBE2E3, UBE2L3, UGGT2, UGT1A1, ULK4, UMOD, UNC79, UQCC1, URI1, USP37, VEGFA, VGLL4, VIRMA, VLDLR, VMP1, VPS13C, VPS26A, VPS53, WBP1L, WDR4, WDR41, WFS1, WHRN, WNT2B, WNT3A, WNT4, YES1, YKT6, ZBED3, ZBTB10, ZBTB38, ZC3H11B, ZC3H4, ZC3HC1, ZFAND3, ZFAND6, ZFAT, ZFHX3, ZFP64, ZHX3, ZMAT4, ZMIZ1, ZNF101, ZNF133, ZNF169, ZNF274, ZNF423, ZNF462, ZNF512, ZNF536, ZNF600, ZNF608, ZNF648, ZNF652, ZNF664, ZNF678, ZNRF3, ZPR1, ZRANB3, ZSCAN2, ZSWIM6, ZZEF1, ZZZ3

Column: 41467_2019_13208_MOESM4_ESM.xlsx-Selected_GWAS_Entries-MAPPED_GENE
Caption: of methodologies aiming at understanding the biology of phenotypes of interest starting from association results2**1**  Supplementary Data 1
Genes (762): ABCA1, ABCA6, ABCA8, ABCB11, ABCG8, ABHD17C, ABHD3, ABO, ACAN, ACE, ACKR1, ACOX1, ACSL1, ADAMTS17, ADAMTS3, ADAMTS7, ADAMTSL3, ADARB1, ADCY3, ADCY5, ADCY9, ADGRG6, ADIPOQ, ADO, ADRB1, AFF1, AFG2A, AGBL4, AGPAT1, AGPAT4, AGT, AKAP6, AKR1C4, AKT2, ALDH2, ALPK1, ANAPC13, ANGPTL4, ANK1, ANKDD1B, ANKRD17, ANKS1A, ANKS6, ANXA9, APOA5, APOB, APOC1, APOC3, APOE, APOH, ARAP1, ARCN1, ARHGAP24, ARHGAP42, ARL15, ARL3, ASAP3, ASB4, ASGR1, ATAD5, ATG7, ATP13A2, ATP2B1, ATXN2, AUTS2, AXIN1, B4GALNT3, BAG6, BAZ1B, BCKDHB, BCL2, BCL3, BCL7B, BDNF, BLTP3A, BMP6, BPTF, BRAF, BRCA2, BRINP3, BTBD7, BUD13, C12orf42, C12orf43, CABCOCO1, CABLES1, CACNA1D, CACNA2D2, CACNB2, CADM1, CADM2, CALCR, CAMK2B, CAMKK2, CAPN3, CAPZA1, CARF, CARMIL2, CASZ1, CCDC171, CCDC63, CCDC91, CCDC92, CCK, CCR3, CCR6, CD163, CD300LG, CDC42BPA, CDH13, CDH7, CDK6, CDKAL1, CELA2A, CELF1, CELSR2, CENPW, CEP120, CEP164, CEP295, CEP68, CERS4, CERS5, CERT1, CETP, CFAP74, CFDP1, CHLSN, CLIP1, CLN8, CMIP, CMTM6, CNBD2, CNNM2, CNPY2, CNTN5, CNTN6, COBLL1, COL11A2, COL16A1, COL4A1, COL4A4, COL6A5, COLGALT2, COP1, COPB1, CPEB4, CPNE4, CPS1, CPT1A, CRB1, CRK, CRTC1, CRY2, CSK, CSNK1G3, CTBP1, CTSS, CUX2, CYP17A1, DAGLB, DCAF7, DCC, DCST2, DDB2, DDC, DDX42, DGKB, DHODH, DIS3L2, DLG2, DMC1, DMGDH, DMXL2, DNAH10, DNAH11, DNAH17, DNAJB4, DNAJC13, DNM3, DNMT3A, DOCK1, DOCK6, DOCK7, DOK7, DOT1L, DPEP1, DPEP3, DPYSL5, DSCAML1, DYM, EBF1, EBF2, EDC4, EEF1G, EFCAB13, EFEMP1, EFR3B, EHBP1, EHMT2, ELAVL3, ELAVL4, ELOVL2, EML6, ENPEP, EPB41L1, EPHA6, ETV5, EVI5, EXOC6, EYA2, F2, FADS1, FADS2, FAF1, FAIM2, FAM117B, FAM13A, FAM162A, FAM234A, FBN2, FBXL17, FBXL19, FER, FES, FGD5, FGF5, FHIT, FIGN, FLT3, FN1, FNBP4, FNDC1, FNDC3B, FOSL2, FOXO3, FRK, FRMD3, FRMD5, FSCN3, FTO, FURIN, G6PC2, GALNT2, GALNT9, GANAB, GATAD2A, GBE1, GCKR, GDF5, GGNBP2, GIPR, GLIS3, GLP1R, GLP2R, GMDS, GNAS, GNAT2, GNL3, GON4L, GOSR2, GPAM, GPATCH2, GPN1, GPR180, GPR20, GPR61, GPR85, GPRC6A, GPSM1, GRB10, GRID1, GRK5, GSDMC, GSK3B, GUCY1A1, HAPLN4, HAVCR1, HECTD4, HERC4, HFE, HGFAC, HHIP, HIP1, HIPK2, HIVEP1, HIVEP3, HLA-DRA, HMG20A, HMGA2, HMGCR, HMGXB4, HNF1A, HNF1B, HNF4A, HOXA11, HOXA3, HOXB7, HRCT1, HS1BP3, HS6ST3, HSD17B12, HSPB7, ICA1L, IGF1, IGF1R, IGF2BP1, IGF2BP2, IGF2R, IGH, IL6R, ILKAP, ILRUN, INHBC, INS-IGF2, INSR, INTS12, INTS7, IRS1, ITGA11, ITGA9, ITGB6, ITGB8, ITIH1, ITIH3, ITIH4, JADE2, JAZF1, JMJD1C, JPH2, KANK1, KANK2, KAT8, KCNJ11, KCNJ12, KCNK3, KCNMA1, KCNQ1, KCTD10, KCTD19, KDF1, KLC1, KLF13, KLHL32, KLKB1, KNTC1, L3MBTL3, L3MBTL4, LAMA1, LAMB1, LCAT, LCORL, LDAH, LDLR, LEPR, LHX2, LIN28B, LIN7C, LINGO2, LIPC, LIPG, LMOD1, LMX1B, LOXL1, LPA, LPL, LRP1B, LRRC10B, LRRC36, LSP1, LTBP1, MACF1, MACO1, MACROD2, MADD, MAEA, MAGI2, MAP2K5, MAP3K12, MAP4, MAPK4, MARCHF8, MAST2, MATK, MAU2, MC4R, MCF2L, MCM6, MDM4, MECOM, MED30, MEIS1, MET, METTL25B, MKLN1, MLXIPL, MMAB, MMS22L, MOV10, MPHOSPH9, MRAS, MRPL33, MS4A4E, MSMO1, MSRA, MTARC1, MTCH2, MTHFR, MTIF3, MTMR11, MTMR3, MTNR1B, MYL2, MYO1F, MYO5B, MYRF, NADK, NAT2, NCAM1, NCAM2, NCAN, NCOA1, NCOA6, NDUFS4, NECTIN2, NEGR1, NEK4, NEMP2, NEO1, NFKBIA, NGF, NID2, NISCH, NLRC3, NLRP3, NMT1, NMU, NOS3, NOTCH2, NPC1, NPC1L1, NPEPPS, NPR3, NR1H3, NRG4, NRXN1, NRXN2, NRXN3, NSD1, NT5C2, NT5DC2, NTNG1, NUCB2, NUP210, NUP93, NUTF2, NYNRIN, OAS1, OASL, OIT3, OPA1, OR5B12, PABPC4, PACSIN1, PANK4, PAQR5, PAX5, PAX6, PBRM1, PCCB, PCIF1, PCNX3, PCSK5, PCSK9, PDE10A, PDE1A, PDE1C, PDE3B, PDE5A, PDGFC, PDX1, PDXDC1, PDZRN4, PEMT, PEPD, PFAS, PGPEP1, PGS1, PHACTR1, PHC1, PHF13, PHGDH, PHLDB1, PINX1, PKD1L3, PKD2L1, PKHD1, PLA2G6, PLA2G7, PLAG1, PLCD3, PLCE1, PLEC, PLEKHA1, PLEKHA7, PLEKHG1, PLG, PLTP, PLXND1, PNLIPRP2, POC5, POLK, POU5F1, PPARA, PPARG, PPL, PPP2R3A, PPP2R5E, PPP4R3B, PRDM16, PRDM6, PREX1, PRKD3, PRKN, PRMT7, PROCR, PROX1, PRRX1, PSD4, PSKH1, PSMD5, PSME4, PTCH1, PTPN2, PTPRD, PUF60, PXK, QPCTL, R3HDM2, RAB27B, RAB3GAP1, RABEP1, RABEP2, RAF1, RAI1, RANBP10, RAPSN, RARB, RASA2, RASGEF1A, RASGRP1, RBBP6, RBFOX1, RBM47, RBM5, RBMS1, RCN3, REEP3, RFT1, RFX7, RGL3, RGS12, RGS17, RHCE, RIPOR1, RNF214, RNF6, ROBO1, RPTOR, RREB1, RRP1B, RYBP, SAMM50, SBK1, SBNO1, SCARB1, SCARB2, SDCCAG8, SDHAF4, SEC16B, SEMA3C, SEMA4D, SEMA6C, SEMA6D, SENP2, SEPTIN9, SERAC1, SERPINH1, SETD2, SFXN2, SGCG, SGCZ, SH2B1, SH2B3, SH3TC2, SHTN1, SIDT2, SIK3, SINHCAF, SIPA1, SKA1, SKAP1, SLBP, SLC12A4, SLC12A9, SLC16A11, SLC16A13, SLC22A1, SLC22A3, SLC22A7, SLC28A1, SLC2A2, SLC2A4, SLC35D2, SLC35D4, SLC35F1, SLC39A13, SLC39A8, SLC4A7, SLC6A12, SLC8A1, SLC9B2, SLX4IP, SMAD6, SMARCA4, SMG6, SNRNP200, SNX10, SNX13, SNX17, SNX9, SOX5, SOX6, SPATA31H1, SPATA33, SPTY2D1, SRPK2, SRR, SSR1, ST3GAL4, ST6GAL1, ST7L, STAB1, STAG1, STARD3, STK33, STK39, STN1, STX1B, SUFU, SUGP1, SUZ12, SWAP70, SWI5, SYNPO2L, SYT9, SYTL3, TAF4, TAL1, TBL2, TBX15, TBX2, TCF12, TCF7L2, TFAP2B, TFAP2D, TGFB2, THADA, TIMD4, TLE3, TM6SF2, TMEM161B, TMEM258, TNFAIP8, TNRC6A, TNRC6B, TNS1, TNXB, TOM1, TOMM40, TOMM5, TOP1, TOP2A, TP53BP1, TPCN1, TRAF3, TRAPPC6A, TRIM66, TRIP11, TRPS1, TSEN15, TSEN34, TTC39B, TTLL8, TUFM, TXNL4B, TYW1B, UBASH3B, UBE2E2, UBE2L3, UBE2Z, UBE3B, UBE3C, UBR1, UBXN2B, UBXN4, ULK4, UMOD, UNC79, UQCC1, USP24, USP37, VGLL4, VIRMA, VLDLR, VMP1, VPS13C, VPS26A, VPS33B, VPS53, WARS2, WBP1L, WDR4, WDR41, WDR82, WFS1, WHRN, WNK1, WNT2B, XKR6, YKT6, YWHAZ, ZBTB38, ZC3H4, ZC3HC1, ZFAND3, ZFAT, ZFHX3, ZHX3, ZMAT4, ZMIZ1, ZNF101, ZNF133, ZNF169, ZNF318, ZNF335, ZNF385B, ZNF423, ZNF462, ZNF512, ZNF536, ZNF600, ZNF648, ZNF652, ZNF678, ZNF831, ZNRF3, ZPR1, ZRANB3, ZSWIM6, ZZEF1, ZZZ3

Column: 41467_2019_13208_MOESM7_ESM.xlsx-Adipose-NODE1
Caption: diagram of shared MetSyn genes among the three tissue-specific networks. See also Supplementary Data **4**  Supplementary Data 4
Genes (837): A2M, AATF, ABL1, ACACB, ACTB, ADD1, AGAP2, AHR, AIMP2, AIP, AKAP13, AKAP8L, AKT1, AKT2, ALX1, ALX4, AMFR, ANAPC5, ANGPT1, ANGPT2, ANGPT4, ANKRA2, APP, APPBP2, APPL1, AR, ARID3A, ARID4B, ARNT, ARX, ASCC1, ASCC2, ASCL2, ASXL1, ATF1, ATF2, ATF3, ATF4, ATF7, ATF7IP, ATM, AVPR2, BACH1, BACH2, BAG1, BARD1, BATF, BATF3, BCL3, BCOR, BMAL1, BRD1, BRD2, BRD4, BRD8, BRF1, BRF2, BSX, BTAF1, BTG3, BTK, BTRC, C1QTNF1, CA4, CABIN1, CALM1, CALR, CARM1, CASP3, CASP8, CAV1, CBFA2T2, CBFA2T3, CBFB, CBL, CBX1, CBX3, CCDC106, CCNA2, CCNB1, CCND1, CCND3, CCNDBP1, CCNH, CCR1, CD247, CD36, CD58, CD9, CDC25B, CDC37, CDK1, CDK10, CDK2, CDK5, CDK6, CDK7, CDK9, CEBPA, CEBPB, CEBPD, CEBPG, CHD3, CHD8, CHD9, CHUK, CIITA, CITED2, CLOCK, CLU, CNNM3, COMMD1, COMMD6, COP1, COPS2, COPS5, COX5B, CPAP, CPEB1, CREB1, CREB3, CREB3L1, CREBBP, CREBRF, CREBZF, CREG1, CREM, CRKL, CSNK2A1, CSNK2A2, CTBP1, CTBP2, CTCF, CTDSP2, CTNNB1, CTNNBIP1, CTSL, CUEDC2, CUL1, CUL2, CUL3, CXCL8, CYBC1, DAP3, DAPK3, DAXX, DCAF6, DDB2, DDIT3, DDX54, DHX9, DNAJA3, DNMT1, DNTTIP2, DOK2, DPF2, DR1, DRAP1, DUT, E2F1, EBF1, EDF1, EGFR, EGR1, EHMT1, EIF2AK3, EIF5B, ELAVL1, ELF1, ELF2, ELF4, ELF5, ELK1, ELK3, EN1, ENC1, EOMES, EP300, EPAS1, EPB41L1, EPOR, EPRS1, ERCC3, ERG, ESR1, ESR2, ESRRA, ESRRB, ESRRG, ETHE1, ETS1, ETS2, ETV5, ETV6, ETV7, EWSR1, FBXL6, FBXO38, FBXW11, FEV, FGF10, FGFR2, FHL2, FHL3, FHL5, FKBP4, FKBP5, FLI1, FLNA, FOS, FOSL1, FOXC1, FOXD3, FOXF2, FOXN2, FOXO1, FUS, FYN, GABBR1, GABPA, GADD45A, GADD45G, GADD45GIP1, GAK, GAPDH, GATA2, GATA3, GATA5, GATA6, GBX1, GFI1B, GLI1, GLI2, GPS2, GRB14, GRB2, GRB7, GRHL1, GSC, GSC2, GSK3B, GSN, GSX1, GSX2, GTF2A1, GTF2A2, GTF2B, GTF2E1, GTF2E2, GTF2F1, GTF2F2, GTF2H1, GTF2H4, GTF3C2, GTF3C3, GTF3C4, GTF3C5, HAND2, HAUS7, HBP1, HCFC1, HDAC1, HDAC2, HDAC3, HDAC4, HDAC5, HDAC6, HDAC7, HDAC9, HDLBP, HELZ2, HERPUD1, HEXIM1, HEXIM2, HIF1A, HIPK1, HIPK2, HK3, HLCS, HMGA1, HMGB1, HMGB2, HNF1A, HNF1B, HNF4A, HNRNPA2B1, HNRNPDL, HNRNPU, HOXA1, HOXA11, HOXA5, HOXB2, HOXB3, HOXB5, HOXB8, HOXC10, HOXC8, HOXD9, HSD11B1, HSF1, HSP90AA1, HSPA1A, HSPA4, HSPA5, HSPA8, HSPB7, HSPB8, HTT, ID1, ID2, ID3, ID4, IER3, IFI16, IGFBP3, IKBKB, IKZF1, IL2RB, IL6ST, IMPA2, ING4, IQGAP2, IRF2, IRF2BP1, IRF3, IRF8, IRF9, ISL1, ISX, ITCH, ITGA6, ITGA7, ITGB1, ITGB3, ITGB3BP, ITPR1, JAK1, JAK2, JAK3, JDP2, JMJD1C, JUN, JUNB, JUND, KAT2A, KAT2B, KAT5, KAT6A, KAT7, KCNIP3, KDM1A, KDM5A, KEAP1, KLF10, KLF12, KLF16, KLF3, KLF4, KLF5, KLF6, KLF7, KLF9, KMT2E, L3MBTL1, LCK, LDB1, LDLR, LDOC1, LEP, LEPR, LGALS8, LHX3, LHX5, LHX9, LIPE, LMNB1, LMO2, LMO4, LMX1B, LNX1, LRIF1, LRSAM1, LYL1, LYN, MAD2L2, MAF, MAFB, MAFF, MAFG, MAFK, MAGED1, MAP2K1, MAP3K8, MAPK1, MAPK10, MAPK14, MAPK3, MAPK7, MAPK8, MAPK9, MAPKAPK3, MAX, MCM2, MCPH1, MDFI, MDM2, MDM4, MECP2, MECR, MED1, MED15, MED24, MED25, MEF2A, MEF2B, MEF2C, MEF2D, MEIS1, MEIS2, MEIS3, MEN1, MGA, MGST1, MITF, MIXL1, MLX, MLXIPL, MNAT1, MNX1, MSC, MSX1, MSX2, MTPN, MYBBP1A, MYC, MYEF2, MYH10, MYOD1, NAP1L1, NCF1, NCOA1, NCOA2, NCOA3, NCOA4, NCOA6, NCOR1, NCOR2, NDN, NEDD8, NELFB, NFAT5, NFATC1, NFATC2, NFE2, NFE2L1, NFE2L2, NFE2L3, NFIA, NFIB, NFIC, NFIL3, NFIX, NFKB1, NFKB2, NFKBIA, NFKBIB, NFKBIE, NFYA, NFYB, NFYC, NHLH1, NKD1, NKRF, NKX6-2, NKX6-3, NMI, NONO, NOTCH1, NPAS2, NPAT, NPDC1, NPM1, NR1H2, NR1H3, NR2C1, NR2C2, NR2C2AP, NR2F1, NR2F2, NR2F6, NR3C1, NR3C2, NR4A1, NR4A2, NR5A1, NR6A1, NRBF2, NRIP1, NSD1, NSD2, NSMCE3, NUMA1, ONECUT1, PA2G4, PARK7, PARP1, PASK, PAX4, PBX1, PBX2, PCBP1, PCGF6, PDCD4, PELP1, PGR, PHB1, PHB2, PHC2, PHF8, PHOX2A, PIAS1, PIAS2, PIAS3, PIAS4, PIK3R1, PITX1, PITX3, PKNOX1, PKNOX2, PLIN1, PMF1, PML, PNRC2, POGZ, POLR2A, POLR2C, POLR3F, POT1, POU1F1, POU2F1, POU3F1, POU3F2, POU3F3, POU4F3, POU6F1, POU6F2, PPARA, PPARD, PPARG, PPARGC1B, PPP1R13L, PPP2CA, PPP2CB, PPP2R1A, PPP2R3A, PPP3CB, PPP4C, PRKACA, PRKCD, PRKDC, PRMT1, PRMT5, PROP1, PRPF6, PRPF8, PRRX1, PRRX2, PSEN1, PSIP1, PSMC2, PSMC5, PSMD10, PSMD4, PTEN, PTGES3, PTPA, PTPN1, PTPN11, PTPRB, PURA, RAB27A, RAB3A, RAB3D, RAB3GAP1, RAB8A, RACK1, RAD21, RAD54L2, RAD9A, RAN, RANBP9, RARA, RARB, RARG, RB1, RBBP4, RBL1, RBM42, RCC1, RCHY1, RCOR1, REL, RELA, RELB, REST, RFC1, RFX1, RFX2, RFX3, RFX4, RFX5, RFXANK, RFXAP, RNF14, RNF144A, RNF2, RNF25, RNF4, RNF6, RNF8, RPA2, RPH3AL, RPL23, RPLP0, RPS16, RPS3, RPS6KA1, RPS6KA4, RPS6KA5, RPS6KB1, RUNX1, RUNX1T1, RUNX2, RUNX3, RUVBL1, RUVBL2, RXRA, RXRB, RXRG, RYBP, SART3, SDAD1, SET, SETD6, SETD7, SETDB1, SFPQ, SGF29, SGTA, SH3RF1, SHC1, SHMT2, SHOX2, SIN3A, SIN3B, SIRT1, SIRT2, SIRT6, SKI, SKP2, SLC25A4, SLC4A4, SMAD1, SMAD2, SMAD3, SMAD4, SMARCA2, SMARCA4, SMARCC1, SMARCC2, SMARCD1, SNAI1, SNAI2, SNAP29, SNAPC2, SNAPC4, SNW1, SOCS1, SORBS2, SP1, SP100, SP2, SP3, SP4, SPI1, SPOP, SQSTM1, SRC, SREBF1, SREBF2, SRF, SRSF11, SSBP2, SSBP3, STAP2, STARD9, STAT1, STAT3, STAT5A, STAT5B, STK16, STK36, STUB1, STX8, SUB1, SUFU, SUMO1, SUMO2, SUV39H1, SUZ12, SVIL, SYVN1, TAB1, TAB2, TADA3, TAF1, TAF10, TAF11, TAF12, TAF13, TAF15, TAF1A, TAF1B, TAF1C, TAF1D, TAF2, TAF3, TAF4, TAF4B, TAF5, TAF6, TAF7, TAF8, TAF9, TAL1, TBK1, TBP, TBPL1, TBR1, TBX1, TBX15, TBX4, TBX5, TCEA1, TCF12, TCF21, TCF3, TCF4, TCF7L2, TDG, TDP2, TEAD1, TEAD3, TEK, TENT5A, TERF1, TFAP4, TFDP1, TFDP2, TFE3, TFEB, TFEC, TGFB1I1, TGIF1, TGIF2, THRA, THRB, TIE1, TLE1, TLE5, TMF1, TNIP2, TOP1, TOPBP1, TP53, TP53BP1, TP53BP2, TRAF2, TRIB3, TRIM24, TRIM28, TRIM33, TRIP10, TRIP4, TRIP6, TRRAP, TSG101, TTC3, TWIST1, TWIST2, TXNRD1, TYK2, UBE2I, UBE2L3, UBE2L6, UBE3A, UBQLN4, UBR5, UBTF, UNC13B, UNC5CL, UNCX, USP12, UXT, VAX1, VDR, VGLL4, VHL, VLDLR, VSX1, WDR5, WDR77, WWTR1, XIAP, XPO1, XRCC5, XRCC6, YAP1, YBX1, YES1, YWHAQ, YY1, ZBTB16, ZBTB2, ZBTB7A, ZFYVE9, ZHX1, ZHX2, ZHX3, ZMIZ1, ZMYND11, ZNF366, ZNF423, ZNF512B, ZNF76, ZNHIT3, ZYX
